Paper: PMC12829370
Source: Rummagene, which extracts columns of genes from supplementary tables. Genes are given as human symbols even where the study used another organism, and not in the table's order.

Column: bmjph-4-1-s001.docx-2-Number
Genes (8): C12orf57, C2, C3, C4A, C5, C6, C7, C9

Column: bmjph-4-1-s001.docx-3-Number
Genes (5): ACKR2, CENPX, DIO2, MAB21L3, UBA7
